Paper: PMC7699675
Source: Rummagene, which extracts columns of genes from supplementary tables. Genes are given as human symbols even where the study used another organism, and not in the table's order.

Column: antioxidants-09-01154.nxml--Locus_HGCN_ID
Genes (9): NR2E3, AHR, RPE65, SEMA4A, PANK2, ROM1, RHO, MERTK, PROM1
